Source: Rummagene, which extracts columns of genes from supplementary tables. Genes are given as human symbols even where the study used another organism, and not in the table's order.

Genes (10): ATF3 CDH2 CHAC1 DDR2 DPP4 GDF15 HMOX1 IFNA21 IL1B YAP1
Column: Table1.DOCX-1-Name

Genes (9): ATF3 CDH2 CHAC1 DDR2 DPP4 GDF15 HMOX1 IL1B YAP1
Column: Table1.DOCX-2-mRNA

Genes (8): CDH2 CHAC1 DPP4 GDF15 HMOX1 IFNA21 IL1B YAP1
Column: Table1.DOCX-3-mRNA

Genes (26): AR ATF4 BCL11A CEBPB CTCF ELF1 EP300 ERG FOS FOSL2 FOXA1 GABPA GATA1 GATA2 HOXB13 JUN JUND MAX MYC NR3C1 RAD21 SPI1 TAL1 TEAD4 TP53 USF1
Column: Table1.DOCX-3-TF

Paper: PMC11319168
